Paper: PMC3609855
Gene lists read by software from the paper's tables and supplementary files (Rummagene). Names were converted to human gene symbols, whatever the organism studied; row order is not kept.

Column: pone.0059636.pdf-0-Gene_symbol
Genes (43): ABCB1 ABCD3 ABCG5 ABI3 ACOD1 ALDH18A1 APOA4 ATOH8 CDKN2B CFAP251 CHAC1 CRAT ECE1 ELOVL1 ELOVL2 EREG FABP1 FADS1 FADS2 FICD GALE GCLC IL10RB MFSD2A MOGAT1 MPC1 NCAM1 PCK1 PLIN2 RBM38 SEBOX SEC22C SERPINA3 SH3YL1 SIK1 SLC16A5 SLC39A8 SOCS1 SOCS3 SPART THRSP TMCC2 TMEM243

Column: pone.0059636.pdf-1-Gene_symbol
Genes (40): ABHD3 ACAA1 AGPAT4 AKR1D1 ARHGAP24 C4orf33 CCDC13 COL6A3 CPT1A CREM CYCS CYP4B1 FABP7 FOXP2 GATA5 GNPNAT1 HAL IL20RA KYNU ME1 N4BP2L1 NXN PER3 PHOSPHO1 PLAAT1 PTPRG SERPINA12 SLC16A1 SLC16A10 SLC2A5 SLC41A1 SLC7A2 SRGAP1 TC2N UBE2J1 USP4 WASHC3 YARS1 ZBTB16 ZYG11B

Column: pone.0059636.pdf-3-Genesymbol
Genes (12): BUB1 CHIA CYP7A1 EPAS1 FABP5 GLDC IGSF21 IL33R LPIN1 PPAT PTPN1 SOCS2
